Paper: PMC6163040
Source: Rummagene, which extracts columns of genes from supplementary tables. Genes are given as human symbols even where the study used another organism, and not in the table's order.

Column: NIHMS78875-supplement-Supplementary_table_3.csv--Gene
Caption: bone marrow aspirate, together with control cord blood from two individuals (mean coverage 5305x) (**Table S3**)
Genes (41): STAG2, JAK3, MYD88, FBXW7, JAK2, PTPN11, SF3B1, BCORL1, PPM1D, CD79B, IDH1, PHF6, RPS15, EZH2, CD58, BRAF, NPM1, MPL, STAT3, SRSF2, GNAS, CBL, EP300, RAD21, TP53, KRAS, TET2, NRAS, DNMT3A, CREBBP, U2AF1, PIK3CA, STAG1, KIT, SF3A1, CNOT3, IDH2, GNB1, CARD11, ASXL1, FLT3
